Source: Rummagene, which extracts columns of genes from supplementary tables. Genes are given as human symbols even where the study used another organism, and not in the table's order.

Genes (9): CD247 HCST KLRC1 KLRC2 KLRD1 KLRF1 KLRK1 NCR3 TYROBP
Column: v1.xml-Table_II-Unnamed_0

Paper: PMC3990274
